Paper: PMC2897946
Source: Rummagene, which extracts columns of genes from supplementary tables. Genes are given as human symbols even where the study used another organism, and not in the table's order.

Column: v1.xml-Table_1-Molecule
Genes (8): CCL2, CCR2, CXCL1, CXCL2, GAPDH, GFAP, IL6, PTGES3
